Paper: PMC13211948
Source: Rummagene, which extracts columns of genes from supplementary tables. Genes are given as human symbols even where the study used another organism, and not in the table's order.

Column: mmc2.xlsx-S4-nearest_gene_name
Genes (580): NRG1 RPTOR XKR6 KSR2 OLFM1 BCL11B GRID1 FHIP1B INTS9 MSI2 RERE TKTL2 OPCML MRAS FTO IGF2BP1 SALL3 ARAP1 MTA3 TRPM3 NEGR1 CABCOCO1 PTPRM FSTL5 STAG1 SMCO4 GNAT2 ENTPD6 DIAPH3 SUPT3H INPP4B GLP2R UNCX RFLNA SKAP2 EBF3 TNRC6A DENND1A PJA2 TNRC6C PANK4 TNNI3K SLIT3 HIVEP2 NALF1 TEF PDZRN4 SLC2A2 TEX10 PDILT ASCC3 L3MBTL3 GALNTL6 RIMS2 PCGF5 MC4R PARD3 ADGRL2 UBE2R2 COP1 ENAH NTNG1 BCL9 KRTAP4-12 HSD17B12 CCDC171 VWC2L ADCY5 ADCY3 CMIP UBASH3B CD47 CSMD1 GPC1 GALNT9 CRTC1 GPR141 NTM EPB41L4B ASXL3 NFIL3 ITPR3 ARHGAP15 CFAP74 GIPC2 OLA1 ARL15 ZBTB16 TUSC3 ARPP21 NEK6 CACNB2 CNTNAP2 TOM1L1 TTLL11 FLT3 PRORP ASIC2 UNC5C HIVEP3 PRKN MAFB LRRC1 SEMA6D CACNA1C NHSL3 CPEB4 UBXN7 PDS5B TSNARE1 CCND1 ENTREP2 RFTN2 IPO9 PPARG LINGO1 METAP1D ANKS1B PDE4B ABTB3 ECE2 DENND1B PPFIA3 GALNT2 CCNL1 NBEAL1 HEY2 RSL24D1 BDNF TMEM18 GRM3 SKOR2 ILRUN NXPH4 CHFR ZBTB7C CACNA1D PTPRG SLC9B2 YWHAB PRKG1 CCHCR1 LDB2 OPTC ANK3 POM121C ANKRD26 SOX6 MAP2K5 LYZL4 GABBR2 SLC22A3 SNX19 CADM1 CELA2B RELN MAP2K1 ABHD17C SHISAL2B ZNF423 UNC79 DIDO1 EFR3A FEZ2 NELL1 KIT GABRB3 PTP4A1 PITPNM2 ADCY9 CHP2 BRWD1 CEP120 BCL2 LCORL ZNF507 MAGI2 COMMD10 NBEA POU6F2 PATJ NCKAP5 CRB1 DPH6 NSFL1C HBEGF GPR75-ASB3 CDH22 DNAJC11 PRMT6 CACUL1 REEP3 DYM SHTN1 PDXDC1 FGFR1 PTGR1 USP3 SALL4 NFIB PPP1CB TMEM196 CLVS1 JADE2 SCN2A MAST4 LRMDA SLC4A10 GBE1 SP4 KMT2D VPS11 DLG2 DGKB NPC1 MFAP2 KLF3 PTPRN2 RGS12 SLC10A7 RPS6KA5 SEC16B PTPRD ELP3 ZMYM2 ATP5MF EXT1 CCK VIL1 PHF2 LRIG1 RASA2 CHD3 SETD5 LEPR NUP210 GOLGA2 CTNNA2 RAB15 LARP4B UBE3D INKA2 EVI5 C12orf42 CFL1 TRIP12 PCED1A PIK3R3 NRXN1 ANKRD28 FHIT CELF1 MCTP1 PLCB1 CHAF1A JAKMIP3 NLGN1 AUTS2 OTUD7A CNNM2 PPP3CA SKAP1 MYO1E FAT3 NUP88 EPHA7 CDK11B FBXL17 P2RX4 STK24 LHCGR ROBO2 USP38 PRUNE2 SSR3 ERBB3 CCDC57 IGF1R RCAN2 FBXO21 PTK2B IMMP2L SDCCAG8 RBMS1 VWC2 DCC TOX3 CAMKMT B4GALNT4 CCDC85A HMGB1 DAGLA TRAF3 SSBP3 TUT7 ERC2 PAM ROBO1 GGNBP2 DGKI ZDBF2 MEX3A CPNE7 MICALL1 SSH2 PEPD BID BMAL1 SLIT2 RERGL KLF16 GAB2 ZSWIM6 ANAPC4 MAD1L1 ZMIZ2 STK35 KCTD8 LRP1B NFU1 NCAM1 MACROD2 TLE4 ADGRB3 TRIM66 RIT2 SCN5A TNIK GRID2 IFT56 MITF DMXL2 TMEM219 ATP10B MLLT10 NLRC3 SCFD2 RALYL NPC1L1 CADPS TREM2 RAB21 SGCZ SLC41A1 BNC2 CADPS2 MST1R FBXL18 SH3YL1 TGFBRAP1 RBFOX1 MAD2L1BP PRICKLE4 CHID1 DYRK1A GRIN2A TNRC6B MAST3 EGLN3 TTC12 PURG CALCR RTN4RL1 DOT1L LMX1B MYH15 KLF1 ARFGEF2 DGKG FOXP2 AP3B2 MLIP SPOCK1 OPRM1 PPP1R3A GRIA1 PRRC2A GPN3 TMEFF2 DPF3 HACD2 AXIN1 CPNE4 RESP18 SPHKAP SH3RF3 FIBCD1 SYT14 ART3 SPARC DYNC2H1 RAB27B NRXN3 DDC EBF1 RSU1 SLC22A12 JAZF1 TRPS1 KCNH2 SLC25A37 KCNMA1 CDH9 SETBP1 POU2F1 KCNQ5 WWC1 PDE1A COBLL1 ZFPM2 MED23 TFAP2B DAB1 GIPR IQSEC1 HOXB6 CALN1 RSRC1 OLFM4 ELOVL3 GPN1 RBBP6 SMPD3 NTRK2 BTBD9 DNALI1 GALNT16 SSBP2 BAIAP2 GADD45G RORA NFAT5 RUSF1 CCNE1 CSDE1 TLE1 H4C3 GRP ZCCHC7 KAT6B VPS13C SMARCA2 MFAP3 ZBTB35 PSD4 LPP DHX36 LINGO2 VEGFA DSCAM TAFA5 PRRC2C RTN1 MTRR BRSK2 SGMS1 SH2B1 AKAP6 PLPP3 EPHB1 COL16A1 PAX2 SLCO3A1 FGFR4 WNK1 RANBP1 RNF144B ZBTB20 NUDT21 GRIN3A POC5 CILP2 RBM19 KCNK3 BNIPL ZNF652 MTOR KCNB2 MGA CSMD2 NPPB LYRM2 PRMT2 NPY TENM2 DPYD ZCCHC8 LSAMP SYT3 BARHL2 SPATA18 AMIGO2 AP1S1 ARHGEF7 SLC14A2 BACH1 ZC3H4 SLC39A8 KIRREL3 PLEKHA5 HTR1F KCTD15 AKT3 ABCG2 SOX5 TCF7L2 MDGA2 MAML3 TAL1 ZBTB7A BPTF HS6ST3 PHACTR1 KCNJ12 POU6F1 CCSER1 LACTBL1 E2F3 RABGAP1L CHST9 OBSCN KLF14 AGAP1 CPS1 ABCD2 PLCH1 GALC ERBB4 BACE2 KCNH5 ZDHHC21 GNAQ CSNK1G2 ZNF536 PDE1C PKP4 CRTAC1 TCEA2 CRB2 LRFN2 SDK1 MED27 UBN1 CBLN4 TOPAZ1 PGPEP1L ADK MCM6 CASZ1 ZNF839 HIVEP1 FIGN VGLL4 RPH3A XXYLT1 RTN4 GAP43 NTHL1 ADH1B AP3B1 MAP3K3 ARL8A CDH13 ADARB1 NKAIN2 RGS17 SRSF1 RANBP17 MACF1 CAMTA1 MTIF3 PCDH7 TRIM47 MALRD1 MPPED2 YWHAZ NAALAD2 TBC1D31 SP1 DAGLB

Column: mmc2.xlsx-S4-nearest_protein_coding_gene_name
Genes (841): ROBO2 GADD45G CHAF1A MRM1 RBFOX1 RBM26 SSBP3 PDE1C POU2F2 SMIM21 SCN2A RSRC1 SMPD3 MICOS10 ZBTB20 GOLIM4 KCNH5 PATJ ZSWIM6 PFKP CELF4 TKTL2 FZD7 MDGA2 CAMK1G OPRM1 CHD1 PITPNM2 LONRF2 MAST4 CRTAC1 POU3F3 PURG FBXL17 ADPGK GABBR2 YWHAZ LMO3 MAP2K1 SLIT2 KIRREL3 LMX1B LCORL DIDO1 UNC5D FABP2 CAMTA1 CTTNBP2NL ZNF391 CDK11B PGPEP1L NEDD1 PDE4B MMS22L MSI2 PTK2B BTBD9 MTOR NCKAP5 GPR26 TNIK MACF1 ZRANB1 DLK1 ZFPM2 MPPED2 MTRR SH3YL1 ZNF507 KLF3 BCL11B POU2AF2 EPHA7 DIAPH3 TAFA5 DYRK1A TMEFF2 FBXL18 NEK6 KCNK3 SEL1L SLC22A12 CSDE1 OLFM1 ARHGAP15 RAB15 SGMS1 GALNT9 OLA1 NSUN3 CPS1 TUSC3 PHF2 IGFBP3 EGLN3 FOXP2 FHIP1B MST1R CHP2 LARP4B MYH15 LDLRAD4 EVI5 DUSP6 NBEAL1 TTC12 BID SOX6 NPY PPARG CBX5 RGS17 ATF7IP IQSEC1 YWHAB BRSK2 PPP1R3A EFR3A METTL4 TOX3 RTN4 AKAP6 NRSN1 FGFR1 SLC39A8 GPD2 OLFM4 TUT7 SLIT3 NSFL1C MED23 MTA3 PPP3CA CSMD3 GIPC2 SIK3 DSCAM TOM1L1 GNG4 BCL2 CMIP RSU1 KRTAP4-12 BAIAP2 ETAA1 PKP4 SKAP1 SHTN1 CD47 ARHGEF7 SCN5A IPO9 ELOVL3 PDZRN4 TNRC6C BARHL2 SLC10A2 DNAJB8 TSNARE1 ZC3H4 SOX5 OPCML LEP SATB1 PDCD6IP BAG5 ANK3 NALF1 CDIN1 BNC2 PCED1A UBASH3B MC4R MLLT10 AGAP1 PTPRM NRXN3 RUNX1T1 MAST3 PCGF5 HRH4 LEPR GALC FOXO3 USP3 JAKMIP3 STAG1 PLEKHA5 EBF2 PRELID2 MYO1H RCN1 GRM3 ATP11B TMEM182 GOLGA2 GPR75-ASB3 RPH3A SRSF1 PRRC2C SDK1 GALNT16 ANAPC4 TMEM161B ENAH SP4 SMG6 TYRP1 NFATC2 DPH6 RHCG IRX1 KCNH2 DCC LYRM2 GPC1 MAML3 CCK PDE10A FIGN NRN1 STK24 CRB2 ANKRD26 AMIGO2 LRRC1 TRPM3 SPOCK1 WSCD2 GNAQ AP3B2 ALCAM TNRC6B GRID2 ARL8A PPFIA3 LZTS1 PTP4A1 HSD17B12 TBC1D21 PCDH18 RALYL MAD1L1 CBX4 COPS7B CDCP1 RNF144B RIT2 MCHR2 CADM2 TRIM29 EHBP1 NFIB SSBP2 SOX11 CACUL1 CCDC59 RCAN2 TRPS1 HTR1F KLF14 ARPP21 CARD11 RASA2 FLT3 LRP1B ARFGEF2 LRFN2 ACVR2A MACROD2 TOPAZ1 ATP10B UNC5C HACD2 HNF4G ENTREP2 PRMT6 SGCZ DAXX SHISAL2B KCNMA1 PRICKLE4 NPC1L1 TFAP2B TMEM18 CXXC5 PRKN MGMT TTLL11 MAP3K3 IGSF9B CACNA1D TMEM196 AP3B1 RIMS2 BNIPL NECTIN2 XXYLT1 CHST9 SPRY4 ATP2B1 NUP88 TMEM219 ABCG2 CDH8 TCF4 IMMP2L OTUD7A RELN LRIG1 SYT3 EDEM3 HEY2 TSKU CILP2 TMTC2 POU2F1 UBE2E3 FOXP1 LINGO2 TBX15 FANCL C12orf42 CTNNA2 ZBTB7A CSMD1 HTR1A TGFBRAP1 PLCB4 KCNT2 NEBL CCDC171 VEGFA ASCC3 SLC8A1 PCDH20 ASXL3 DAGLB SALL4 KCNJ2 AP1S1 ETS2 ANTXR2 SLC4A10 NXPH4 UNC79 GRIN3A SLC22A3 POU6F1 GPN1 GLP2R SLC16A7 ADCY3 OBSCN CPNE8 TLR4 SPRY2 GSAP SLC68A1 PCSK2 RABGAP1L EXT1 SNX19 SSH2 DAGLA IGF1R INPP4B DENND1B GRID1 KIF16B ECE2 FEZ2 TRIB1 LDB2 CIPC VPS13C ADGRL3 FSTL5 CPEB4 YTHDF3 ENTPD6 ADAMTS9 TENM2 VIRMA STXBP6 DNAJC11 COL16A1 RERGL DGKI TCF7L2 KDM4C DPYD CCDC57 AARSD1 UBXN7 ZEB2 FGFR4 NUDT12 BRINP2 NMBR PEPD UPK3B SKAP2 ALKBH3 NTHL1 TRIM66 DPF3 SEC61B OTOL1 IGHMBP2 CELF1 PDS5B DENND1A RAP2A AXIN1 BMAL1 NFAT5 AGBL4 SH2B1 BACH1 METAP1D MFAP3 PAX2 LYZL4 ZDHHC2 RANBP17 KLF1 CFAP74 UBTF WNK1 ZBTB10 CDH9 NBEA NOX3 GALNT2 ELP3 NKX2-4 NFU1 HIVEP3 L3MBTL3 IGF2BP1 CENPC TEX10 NEGR1 ADH1B RALY GNAT2 RBM19 UBE3D EMC3 ABHD5 DYNC2H1 GRIA1 PTBP2 FIBCD1 BCL9 FBXO21 CRB1 USP38 ARL15 NUP210 NAALAD2 BTBD3 GGNBP2 PLPP4 AADAT MED27 CASZ1 ADGRB3 RASEF B4GALNT4 SEMA6D MICALL1 P2RX4 KCNQ5 RARB NCAM2 CABCOCO1 EBF3 CCDC85A ART3 RSL24D1 CELF2 PMFBP1 NLGN1 CALN1 KIT CHD3 CLVS1 PCDH7 CPNE7 ZNF652 ATP5MF RFTN2 ANKRD28 ADGRL2 SYT13 ZFP64 BACE2 DGKB GPN3 IFT56 HS6ST3 RPTOR GALNTL6 PLCB1 MAN1A1 PTPRN2 HOXB6 EFNA5 TECRL CHFR CADPS2 ADK GPC5 CCNE1 BDNF SRRM2 PRUNE2 ABTB3 HMGB1 SH3RF3 PRMT2 POC5 MYO1E CEP120 RERE SDK2 PRR16 CHID1 HBEGF MCM6 OPTC CALCR LPP TRAF3 IFT38 HIVEP1 SLC2A2 MOCS1 CNNM2 ERC2 CSMD2 C4orf33 UNCX FAM135B ERBB3 RTN4RL1 PANK4 PRKD1 SLC25A37 REV1 SGO1 ZNF536 BCL11A REEP3 SLCO3A1 LSAMP CRH NRXN1 HACE1 SOX4 TLE4 ZDHHC21 ONECUT1 ADARB1 MCTP1 CADPS VIL1 EYA2 CDH7 GRM7 BPTF CA8 NKAIN2 SOCS5 SLC41A1 GABRB3 GPRC5B SLC14A2 DAB1 MMP16 ABCD2 TMEM38B NTRK2 SIGLECL1 NFIL3 COBLL1 MITF EPHB1 PARD3B RAB21 PHF21A ZMYM2 KCNB2 KMT2D PIK3C3 CRIM1 CELA2B MEF2C PTPRD MFAP2 TAL1 CREB1 MAP1LC3B2 EBF1 PARD3 ZNF423 KDM7A GRP KLF16 NR2F1 HINT1 GATB DGKG NPC1 MALRD1 LACTBL1 GAP43 PLCH1 SPHKAP DHX36 SMARCAD1 ZDBF2 RBMS1 PCSK1 PSD4 PLXNA4 HHIP DUSP26 CDH13 LHCGR SYT14 PKHD1 QKI VGLL4 CNTNAP5 UBN1 SYCE1L CBLN4 PDXDC1 CNTNAP2 STK35 CFL1 COMMD10 ALKAL2 TAF4B SRSF6 PAPPA JAZF1 ZNF608 MLIP ARAP1 EPB41L4B FBXO33 DYRK2 DYM GP2 PLPP3 KSR2 CPSF6 DAOA PRRC2A C10orf90 GIPR SKOR2 SALL3 PTPRG ANKS1B CACNA1C KCTD15 TBC1D31 NCAM1 KCNJ12 SETD5 PPP1CB ZBTB35 ADCY5 RPS24 POM121C ILRUN SCFD2 ERBB4 MTIF3 SLITRK6 RPS6KA5 RND3 MGA MEX3A ZCCHC7 STXBP5 CSNK1G2 RASGRF1 SMCO4 SETBP1 NELL1 KCTD8 CACNB2 KCNJ11 PDILT SLC9B2 TNNI3K TREM2 AHR GBE1 SDCCAG8 PAM SP1 SQOR OPA1 SMARCA2 NUDT21 PSAT1 SUPT3H AUTS2 ARAP2 ISL1 PTGR1 CAST BMP2 CCHCR1 PDE1A WDR72 SYNPR MAD2L1BP GAB2 INKA2 ZMIZ2 MAFB GRIN2A NR3C1 SSTR2 FTO ACO1 ZC3H15 DDC TRIP12 DYNC1H1 ADCY9 TNRC6A DOT1L ASIC2 PCDH17 TRIM47 COP1 SEC16B TEF WWC1 DMXL2 TTC17 CCND1 TLE1 LINGO1 SLC10A7 MRAS VPS11 PCDH9 H4C3 AKT3 CBLN1 ITPR3 RFLNA ELAVL2 E2F3 DOK5 POU6F2 CDH22 CCNL1 BRWD1 NHSL3 NLK SLC30A10 GPR141 SYT16 SPATA18 GFRA2 KCNN2 CRTC1 GNPDA2 RNF103-CHMP3 MAP2K5 RGS12 BLID RBBP6 PHACTR1 SPARC TRIB2 MAT2B FAT3 RANBP1 NTM HTR1E NPPB BCDIN3D JADE2 TH CADM1 RESP18 MCTP2 SOX2 NRG1 DNALI1 TCEA2 ID4 CACNG2 ZNF839 PIK3R3 PJA2 ABHD17C NTNG1 VWC2 FAM241A RORA ROBO1 CPNE4 FAT1 BRINP3 ZBTB7C ZCCHC8 PRORP RTN1 LRMDA INTS9 VWC2L RUSF1 PLXNA2 SSR3 PRKG1 FHIT KAT6B DLG2 HIVEP2 CAMKMT ZBTB16 CCSER1 RAB27B XKR6 MAGI2 METTL15 KHDRBS3 UBE2R2
